Paper: PMC3897378
Gene lists read by software from the paper's tables and supplementary files (Rummagene). Names were converted to human gene symbols, whatever the organism studied; row order is not kept.

Column: pone.0085043.s009.doc-0-GENE
Caption: is nominally associated with the expression of several genes (ACVR1B, C12orf44 and KRT80; P<0.05) (**Table S4**)  Expression quantitative trait loci (eQTL) analysis of rs2736100and rs17653722 for lymphoblastic cell lines of HAPMAP samples. (DOC)  Click here for additional data file
Genes (20): SLC12A7, KRT86, KRT84, KRT82, NKD2, KRT7, ACVR1B, NR4A1, TERT, KRT83, KRT85, ATG101, CLPTM1L, KRT80, KRT81, TAMALIN, SLC6A18, KRT75, LPCAT1, SLC6A3

Column: pone.0085043.s010.doc-0-Unnamed_4
Caption: 5.57×10−3, A allele β = 0.027. A full listing of SNPs is provided in **Table S5**  The results of those markers published in previously genome wide LTL association studies in our study. (DOC)  Click here for additional data file
Genes (9): KPNA5, CFAP57, DHX35, CTC1, CXCR4, STN1, ZNF676, SLC44A4, PELI2
